Paper: PMC9989923
Source: Rummagene, which extracts columns of genes from supplementary tables. Genes are given as human symbols even where the study used another organism, and not in the table's order.

Column: FEB4-13-434-s001.docx-0-symbol
Caption: the HSPs examined were significantly decreased in mRNA expression after treatment with GO‐Y030 (Table **S1**)  Table S1. HSP family genes for which the expression was significantly changed by GO‐Y030 pretreatment in PC3 cells. To assess variations in gene expression patterns in GO‐Y030‐treated PC3 cells, a cDNA microarray experiment was carried out. Treatment with GO‐Y030 down‐regulated the mRNA expression of HSP family genes including HSPA1A and DNAJB1. Fold change is defined as the ratio of expression levels in GO‐Y030‐treated cells versus controls  Click here for additional data file
Genes (5): DNAJA1, DNAJB1, HSP90AA1, HSPA1A, HSPA8
